Gene lists read by software from the paper's tables and supplementary files (Rummagene). Names were converted to human gene symbols, whatever the organism studied; row order is not kept.

Genes (12): APOC3 C8B FCGR3A FTO GNAS IGLL1 KRT9 MASP1 SERPIND1 TMSB4X VCAM1 VWF
Column: idr-14-4701.nxml--Gene_Name
Caption: (Figure 2B, Figure S3). The names of the typically dysregulated proteins are listed in **Table 2**  List of the Typically Differentially Expressed Proteins Between the Serum Samples from HBV Patients Infected with Genotype B and Those Infected Genotype CGcFTOSERPIND1MASP1C8BKRT9VWFAPOC3IGLL1APOC4-APOC2TRGJPVCAM1FCGR3ATMSB4XGNASscFvDKFZp781M0386IGLV5-39

Paper: PMC8592397
